Paper: PMC8076680
Source: Rummagene, which extracts columns of genes from supplementary tables. Genes are given as human symbols even where the study used another organism, and not in the table's order.

Column: fonc-11-592211.nxml--IRG1
Caption: unique IRGs, most of which relate to antigen processing and presentation, antimicrobials and cytokines (**Table 1**)  Immune-related gene pairs information and coefficientsHSPA6PSMC3FGF2PPP4CLEFTY2
Genes (5): FGF2, PSMC3, PPP4C, HSPA6, LEFTY2

Column: DataSheet_6.csv--gene1; DataSheet_5.csv--gene1
Caption: had positive correlation with PD-L1/CD274 and CTLA4 (Figure 9 and Supplementary Tables 5 and **6**)  Click here for additional data file
Genes (8): COL1A1, LRRC15, COL6A3, COL1A2, CTLA4, CD274, IDO1, IL6

Column: DataSheet_6.csv--gene2; DataSheet_5.csv--gene2
Caption: had positive correlation with PD-L1/CD274 and CTLA4 (Figure 9 and Supplementary Tables 5 and **6**)  Click here for additional data file
Genes (8): PTGS2, CTLA4, COL1A1, LRRC15, IDO1, COL1A2, COL6A3, IL6
